Paper: PMC8505249
Source: Rummagene, which extracts columns of genes from supplementary tables. Genes are given as human symbols even where the study used another organism, and not in the table's order.

Column: 41380_2021_1079_MOESM6_ESM.xlsx-Sheet1-Unnamed_5
Caption: We then identified DMRs between BD patients and controls (Tables S2 and **S3**)  Supplementary Table S3
Genes (846): A2ML1, AADAC, ABCF2, ABCG8, ACSL1, ADAM11, ADAM30, ADARB1, ADCK2, ADGRA3, ADGRD1, ADK, ADRB2, ADTRP, AGMAT, AGPAT3, AGR2, AKTIP, ALDH1A3, ALLC, ALPK2, AMIGO1, AMIGO2, AMMECR1L, ANGPT2, ANGPT4, ANK1, ANKFY1, ANKRD50, ANKRD52, ANPEP, APBB1IP, APOB, AQP7, ARHGAP25, ARHGAP30, ARHGAP32, ARHGAP40, ARHGAP44, ARHGEF10, ARMH1, ARSG, ASB18, ASPH, ATAD2B, ATG2B, ATG7, ATP6V0A4, ATP8A2, ATP9A, B3GALT6, BAIAP2L1, BAIAP2L2, BARX2, BCAS3, BCS1L, BDNF, BHLHE22, BLK, BMP10, BNIP5, BRD9, BRDT, BUD23, BYSL, C10orf120, C1orf159, C4BPA, CABP1, CACNA1C, CACNA2D4, CACNB2, CACNG8, CALN1, CAMKK2, CAMTA1, CARD14, CASP8, CASQ2, CATSPERG, CBLN2, CBX2, CC2D1A, CCAR2, CCDC127, CCDC137, CCDC47, CCDC51, CCDC59, CCDC88C, CCHCR1, CCN6, CCND3, CCR1, CCR3, CCR5, CCSER1, CCT5, CD209, CD300A, CD300C, CD300LD, CD3D, CD7, CD70, CDC20B, CDCP1, CDH12, CDH18, CDHR2, CDK11B, CEACAM1, CEACAM18, CELF2, CENPU, CEP192, CERS6, CFAP44, CFAP91, CHAC1, CHD2, CHD3, CHD6, CHGA, CHST1, CHST5, CHUK, CIAO1, CIMIP1, CLASP1, CLIP1, CLPB, CLTCL1, CLUL1, CMYA5, CNDP1, CNGA1, CNOT3, CNTN4, CNTRL, COL17A1, COL22A1, COL4A2, COL5A1, COMTD1, COPA, CPA6, CPED1, CPNE6, CRACD, CRAMP1, CRB3, CRBN, CRP, CRYBB3, CRYGC, CSAD, CSF3R, CSMD3, CSTF1, CTAGE1, CTC1, CTNNB1, CTNNBIP1, CTNND1, CUL1, CUL4A, CX3CR1, CYP11B1, CYP4V2, CYP7A1, CYS1, CYTH4, CYTL1, DAD1, DBF4, DBF4B, DCAF4L1, DCAF4L2, DDC, DDI1, DDX50, DEDD, DEFA6, DEFB1, DGCR8, DHODH, DHPS, DHX33, DHX35, DIP2A, DLG2, DLGAP2, DLK1, DNAAF5, DNAH10, DNAH8, DOCK1, DOLK, DPCD, DPH7, DRG2, DSCC1, DSP, DUSP22, DYNC1H1, EBNA1BP2, EDAR, EDARADD, EFCAB6, EFCC1, EFHD2, EIF2AK2, EIF2B1, EIF3F, EIF4E1B, EIF4G1, ELAPOR1, ELP3, EMC8, EML6, EMSY, ENOPH1, ENOSF1, EOGT, EP400, EPB41L1, EPG5, ERG, ERICH5, ERLIN2, ESR1, ESS2, ESYT2, EXOC3L2, EXOC6B, EXT2, EYA2, F13A1, F7, FAM107B, FAM131B, FAM135B, FAM180A, FAM47E-STBD1, FARS2, FAT2, FBP1, FBXO25, FCN1, FCRL6, FFAR2, FGD6, FGFR4, FHAD1, FHIP2B, FLG, FLRT3, FMN1, FN3KRP, FNDC1, FOXK1, FOXM1, FOXO1, FOXP1, FPR2, FSIP2, FXYD6, GABRA5, GABRG3, GABRP, GALNT16, GARIN3, GARIN4, GATA4, GCNT1, GCNT2, GCSAML, GET4, GGACT, GIMAP4, GJA8, GLB1L2, GLIS1, GLOD4, GNPTG, GOLGA3, GOLPH3, GP1BB, GPATCH8, GPR107, GPR26, GPR39, GPR4, GPR65, GPR68, GPRC5C, GPRIN2, GRAMD1B, GRHL2, GRIK2, GRIN2A, GRM8, GSDME, GSG1L, H1-1, H1-7, H2AC1, H2BC1, HAUS5, HAUS8, HCAR1, HCK, HEG1, HELLS, HIVEP2, HLCS, HMG20B, HMGB4, HMHB1, HNF4G, HOOK1, HRC, HRH4, HRNR, HSPA1L, HSPG2, HTR3A, HYDIN, ICE1, IFI27, IFT27, IGLL5, IGSF10, IGSF9B, IL17F, IL1R2, IL36A, INCENP, INO80E, INTS1, IRF4, IRF5, ISLR, ITGA4, ITGA8, ITGAE, JAK2, KARS1, KCNA1, KCNA4, KCNA7, KCNAB2, KCND3, KCNE1, KCNG2, KCNK5, KCNT1, KIAA1549, KIAA1549L, KIAA1671, KIF16B, KIF1C, KIF20A, KIF26B, KIR3DL1, KLF17, KLHL10, KLHL22, KLHL24, KLHL29, KLHL41, KLHL6, KLK12, KLK14, KLK4, KLRG1, KRT26, KRT31, KRTAP10-4, KRTAP6-3, LAMA2, LAMC1, LCA5L, LCMT2, LCT, LDHAL6B, LILRB4, LIMS2, LIN28A, LINC02210-CRHR1, LMF1, LMO7, LOXL3, LOXL4, LRBA, LRCH3, LRP11, LRRC18, LRRC2, LRRC38, LRRC43, LRRC8D, LRRFIP1, LRRK1, LRRN1, LRTM3, LTN1, LY6G6F, LYN, LYRM4, MAEL, MAN2A2, MAP3K14, MAPK4, MAPK9, MAS1, MATN1, MAU2, MB, MC2R, MCM4, MCPH1, MCTP2, MEGF9, MEP1A, MEST, METTL13, METTL21C, MGAT4C, MICAL2, MORN1, MPV17, MRAP, MRGPRX4, MRPL10, MRPL37, MRPS17, MRPS21, MRTO4, MSANTD4, MT1HL1, MTCL1, MTERF4, MTG1, MTMR4, MTNR1A, MTRES1, MTUS1, MTUS2, MUC19, MUC3A, MYF6, MYH13, MYH2, MYH3, MYH6, MYLK, MYO15A, MYO18B, MYO1H, MYOC, MYT1L, N4BP1, NACA2, NAXD, NCAPD3, NCK2, NCKAP5, NDRG1, NDUFS3, NDUFV1, NFATC1, NFIL3, NIBAN3, NIF3L1, NLRC5, NLRP13, NLRP2, NME1-NME2, NME8, NMNAT2, NOL9, NOP10, NOP2, NOP9, NPAP1, NPFFR2, NPR3, NPY2R, NPY4R2, NRG1, NSD2, NSMCE1, NTAN1, NTF3, NTN1, NUMBL, NUP85, OAT, ODF1, OLFML2B, OOSP2, OPRM1, OSBPL2, OSGIN1, OTUB2, OXGR1, P3H3, PADI1, PAG1, PANX3, PARVB, PAXIP1, PC, PCGF5, PCK1, PCLAF, PCLO, PCNX2, PCP4, PCSK6, PDCD10, PDCD11, PDE9A, PDPN, PDZRN3, PEBP4, PELP1, PEPD, PGC, PHF20L1, PHKG2, PI3, PIK3R6, PITRM1, PLA2G4D, PLAC8, PLCH1, PLEKHG4B, PLEKHG5, PLXNA2, PM20D1, PML, PMPCA, PNPLA3, POC1B-GALNT4, PODXL2, POLE, POLQ, PPARG, PPIG, PPM1B, PPP1R14C, PPP1R3D, PPP2R2D, PPP2R5C, PPP3R2, PRAG1, PRAME, PRAMEF12, PRDM1, PRKAG2, PRKN, PROP1, PROSER2, PRPSAP1, PRRC2B, PRTG, PRUNE2, PSD4, PSG5, PSG6, PSMA8, PSMB6, PSMD2, PSME3, PSPC1, PTAFR, PTCHD4, PTGS1, PTPRN2, PXDN, QSOX2, QTRT2, RAB11FIP1, RAB44, RAB8A, RANBP9, RAPGEF1, RAPSN, RASGRF1, RASIP1, RASL10A, RBFOX1, RBM46, RBM47, RCAN1, REC114, RFX2, RGL2, RIPK1, RNASE3, RNF133, RNF148, RNF183, ROR1, RPIA, RPL10L, RPL3L, RPS6KA2, RPS6KC1, RRM2, RRP1, RRP7A, RSPH1, RXFP3, RYR2, SACK1F, SBF2, SBSN, SCART1, SCNN1A, SCP2D1, SCPEP1, SEC16A, SEC24C, SEMG1, SERPINB5, SERPINB8, SETD3, SFT2D3, SGPP2, SHANK2, SHPK, SIN3A, SLC11A2, SLC13A2, SLC13A4, SLC16A1, SLC16A5, SLC17A7, SLC17A9, SLC22A8, SLC25A51, SLC26A8, SLC34A1, SLC37A1, SLC37A2, SLC38A3, SLC39A6, SLC44A4, SLC52A3, SLC6A11, SLC6A13, SLC6A19, SLC6A4, SLC7A9, SLC9A4, SLCO2A1, SLN, SMIM21, SNRNP200, SNRPB, SNRPN, SNX19, SNX9, SOCS4, SPAG16, SPATA17, SPATA31H1, SPATC1, SPDEF, SPEF1, SPMIP4, SPRED3, SPTBN2, SPTLC3, SRL, SRRT, ST6GALNAC4, ST8SIA2, STC2, STIP1, STK10, STK3, STON2, STYK1, SULF1, SULF2, SUMO2, SUMO3, SUN1, SUPT6H, SURF2, SUV39H2, SVIL, SYNE2, SYNJ2, SZT2, TACSTD2, TAFA5, TASOR, TASP1, TBC1D16, TBC1D22A, TBCD, TBXAS1, TCERG1L, TCP10L, TDRP, TEAD2, TENM3, TERB2, TERT, TES, TEX36, TGFBRAP1, THNSL2, THRAP3, TIAM2, TINAGL1, TKTL2, TM6SF1, TMEM132B, TMEM169, TMEM174, TMEM242, TMEM272, TMEM37, TMEM44, TMEM45B, TMEM97, TMIGD1, TMPRSS12, TMPRSS3, TNFRSF19, TNFRSF21, TNFRSF9, TNFSF11, TP53AIP1, TPD52L3, TPO, TPRX1, TPSD1, TRABD2B, TRAF7, TRAPPC9, TRIM10, TRIM58, TRIO, TRMT9B, TRPM4, TRPV1, TRRAP, TSKS, TSPAN33, TSSK2, TTN, TUSC3, TWIST2, TXNDC11, UBAC2, UBR4, UBR7, UBXN11, UGGT2, UGT1A10, UGT1A4, UGT1A5, UMODL1, UNC13B, UNC5A, UQCC2, URI1, USP43, USP44, USP5, UTS2, UVSSA, VCP, VDAC1, VN1R4, VPS16, VWA3A, VWA5B1, WASF3, WDHD1, WDR1, WDR27, WDR81, WNT3, WRAP53, WWC2, WWP2, XIRP2, XKR6, XPO5, YEATS2, ZBTB38, ZC3H18, ZCCHC14, ZCRB1, ZDHHC11, ZDHHC4, ZFP37, ZFYVE21, ZGPAT, ZNF101, ZNF132, ZNF142, ZNF202, ZNF232, ZNF274, ZNF3, ZNF302, ZNF311, ZNF318, ZNF320, ZNF391, ZNF398, ZNF414, ZNF432, ZNF436, ZNF473, ZNF507, ZNF512B, ZNF518B, ZNF541, ZNF554, ZNF558, ZNF57, ZNF607, ZNF615, ZNF616, ZNF623, ZNF644, ZNF766, ZNF777, ZNF780B, ZNF808, ZNF813, ZNF83, ZNF845, ZSCAN25, ZSCAN5A

Column: 41380_2021_1079_MOESM5_ESM.xlsx-Sheet1-Unnamed_5
Caption: We then identified DMRs between BD patients and controls (Tables **S2**)  Supplementary Table S2
Genes (575): AADAC, ABCF2, ACKR2, ACOT11, ACTR6, ADAM30, ADARB2, ADGRD1, ADK, ADO, AGFG1, AGO2, AGPAT3, ALDH1A3, ALDH3B2, ALKAL2, AMFR, ANK1, ANKRD12, ANKRD9, ANLN, AOC1, AOC3, AQP7, AQP8, ARHGAP30, ARHGAP40, ARHGEF10, ASGR2, ATG9A, ATP11A, ATP6V1C2, ATP9B, B3GALT5, B3GALT6, B3GNT5, B4GALNT2, BAIAP2L1, BBC3, BCAS3, BCL2L14, BDNF, BEND7, BHLHA9, BHLHE22, BLK, BMP10, BRDT, BRPF1, BTBD17, C10orf120, C4BPA, C8orf74, CA2, CALML5, CALN1, CAMTA1, CARD14, CASP8, CATSPER1, CCDC146, CCDC73, CCDC80, CCDC88C, CCNYL1, CCR3, CCR6, CCT6B, CD209, CD300A, CD3E, CD3G, CD7, CD70, CD72, CDC20B, CDH4, CDK11B, CEACAM1, CEACAM16, CEACAM18, CEACAM21, CEACAM4, CENPU, CFAP65, CFB, CHAC1, CIMIP6, CIRBP, CLBA1, CLDN10, CLDN14, CLDN23, CLMN, CMYA5, CNDP1, CNOT3, CPN2, CRACD, CRACR2A, CRADD, CRAMP1, CST8, CTNNB1, CUL4A, CX3CR1, CXCR1, CYTH4, CYTL1, DCAF4L2, DDI1, DDX28, DDX42, DEFB1, DHODH, DHX38, DIAPH3, DISP1, DLK1, DNMT3L, DOCK1, DOCK6, DPH3, DRC8, DSCC1, DSP, DUSP22, EDAR, EDARADD, EEF1A1, EHF, EIF4E1B, ENOSF1, EPAS1, EPS8L3, ERG, ERLIN2, ESYT2, ETFB, EXOC3L2, EYA2, FAM107B, FAM180A, FANCC, FBP1, FBXO24, FCRL6, FER1L5, FFAR2, FGD5, FGF4, FGFR4, FHAD1, FIGN, FLG, FMO1, FMOD, FOXF2, FOXO1, FPR2, FRAS1, FRMD1, FYB1, FZD9, GABRP, GAL3ST4, GALNTL5, GARIN3, GARIN4, GATA4, GCDH, GCNT1, GCNT3, GET4, GGACT, GIPR, GJA3, GJA8, GLB1L2, GLB1L3, GLI2, GLIPR2, GLIS3, GLOD4, GMIP, GPATCH8, GPR108, GPR150, GPR32, GPR39, GPR4, GPRC5C, GRHL2, GRIN1, GTSE1, GTSF1, H1-7, H2BC1, H2BC11, HASPIN, HAUS8, HCAR1, HCK, HEG1, HHIPL2, HKDC1, HLA-DRA, HMGB2, HNF4A, HOXA9, HPD, HRG, HRNR, HTR3A, HTR3D, HYDIN, IDH3B, IDI2, IGFBP3, IGFN1, IGSF11, IL17F, IL17RD, IL1R2, IL31, IL33R, IL36A, IL6, ILDR1, INPPL1, INTS1, IRF2, ITGAE, ITIH1, ITLN1, JAK2, KASH5, KCNG2, KIAA1671, KIF11, KIF18A, KIF1C, KIF25, KIF2C, KIF4B, KIR3DL1, KIR3DL3, KLC3, KLF17, KLHL24, KLHL26, KLHL6, KLK10, KLK12, KLK14, KLK6, KMT2B, KMT2E, KRT31, KRT35, KRTAP12-1, KRTAP12-3, KRTAP13-2, KRTAP4-1, KRTAP4-12, KRTAP6-3, LAMC1, LCT, LCTL, LDHAL6B, LGALS13, LGALS3, LILRB4, LIMS2, LINGO1, LMOD1, LMOD2, LPAR1, LRRC18, LRRC3, LRRC43, LRRC74B, LRRC8A, LRSAM1, LRTM3, LSS, LY6G5C, LYN, LYRM4, MACROD2, MAP2K6, MAP3K10, MATN2, MB, MC2R, MCM10, MCM4, MCPH1, MCTP2, MED25, MERTK, MEST, MGMT, MLC1, MLN, MMP19, MRAP, MRPL3, MSI2, MUC12, MUC3A, MUC4, MYH13, MYH2, MYH7, MYO10, MYO18B, MYO7B, MYOC, NCKAP5, NCR1, NGEF, NIM1K, NLRC5, NLRP11, NLRP13, NLRP3, NLRP8, NOP9, NOSTRIN, NPHP4, NPR3, NPY4R, NR2E3, NSD1, NSD2, NTRK2, NUGGC, NUSAP1, ODF1, OPRM1, OSBPL11, PABPC3, PABPC4L, PANK2, PANX3, PARP14, PARPBP, PC, PCID2, PCK1, PCP4, PCSK6, PDE6B, PDE6C, PDILT, PEG10, PGC, PGF, PGGHG, PGK2, PHGDH, PI3, PIEZO2, PIK3R6, PITRM1, PKD1L2, PKDREJ, PLA2G2F, PLAC8, PLAG1, PLD1, PLEKHG4B, PNLIP, POLE, PPM1B, PPP1R3D, PPP1R9A, PPP3CA, PPT1, PRDM1, PRDM15, PRIMA1, PROCR, PRPH2, PRR23C, PRTG, PRUNE2, PRX, PSG5, PSG6, PTAFR, PXT1, QSOX2, QTGAL, RAB40C, RAB44, RANBP9, RBM46, RBM47, RBSN, RCSD1, REC114, RERE, REX1BD, RGS12, RHOH, RIPK1, RIPPLY3, RNF17, RNF183, RNF213, RNF40, RPA1, RPGRIP1, RPIA, RPL17, RRP1, RRP7A, SACK1C, SALL3, SAMSN1, SAP30, SBF2, SCN5A, SEC14L6, SEC16A, SEPTIN4, SEPTIN9, SERPINB13, SERPINB7, SFT2D3, SHISA5, SHPK, SKIC2, SLC16A5, SLC22A8, SLC22A9, SLC25A2, SLC28A1, SLC35E1, SLC37A2, SLC38A3, SLC6A19, SLC6A4, SLC7A2, SLC9A4, SLCO5A1, SMCO1, SMIM21, SNED1, SNRPN, SNURF, SNX18, SNX20, SNX29, SNX8, SOBP, SOHLH2, SORBS3, SPACA3, SPATA31H1, SPATC1, SPDYE4, SPMAP2L, SPMIP4, SPPL2B, SPSB1, SPTLC3, SRRT, STARD9, STC2, STK3, STON2, STOX1, SULF1, SULT2B1, SYNE2, SYNE3, TAAR6, TAAR8, TANC1, TASOR, TASP1, TBC1D16, TBC1D22A, TBXAS1, TCP10L, TENM3, TEPSIN, TERT, TFF1, TGFBR3, THSD7A, THSD7B, TKFC, TKTL2, TLDC2, TMEM100, TMEM174, TMEM242, TMIGD3, TMPRSS12, TMPRSS3, TNFRSF19, TNS3, TOPAZ1, TOR1B, TP63, TPD52L3, TPPP2, TPTE2, TRAPPC9, TRIM38, TRIM72, TRIOBP, TRPC3, TRPV1, TSC2, TSHZ3, UBE2U, UGT1A5, UGT3A2, UGT8, UHMK1, UMAD1, UMODL1, URGCP, URI1, USP1, USP43, USP5, UTP20, UVSSA, VAV1, VN1R2, VN1R4, VWA5B1, WASHC2C, WDR27, WRAP53, XIRP2, ZAP70, ZAR1L, ZC3H18, ZFHX3, ZFHX4, ZFP42, ZFTRAF1, ZIC5, ZNF101, ZNF217, ZNF229, ZNF232, ZNF266, ZNF274, ZNF320, ZNF432, ZNF462, ZNF502, ZNF507, ZNF554, ZNF558, ZNF599, ZNF610, ZNF615, ZNF616, ZNF655, ZNF765, ZNF808, ZNF813, ZNF83, ZNF845, ZSCAN20, ZSCAN25
